Paper: PMC11654147
Source: Rummagene, which extracts columns of genes from supplementary tables. Genes are given as human symbols even where the study used another organism, and not in the table's order.

Column: 12864_2024_11031_MOESM1_ESM.docx-3-Supplemental_Table_2_List_of_genes_used_for_the_STRING_database_query_for_macrophage_specific_genes_associated_with_disease_severity_in_COPD
Genes (39): ACSL1, ANKRD22, AZI2, CHI3L1, CLEC4E, CLPP, CSPG5, EEF1D, EIF3G, EXOSC4, FAH, GOLT1A, HS3ST2, IFITM1, IMPDH2, JTB, MAD2L2, MANF, MTHFS, MXRA8, MYL3, PRDX6, RAB1A, RAB20, ROM1, RPL36AL, SAP30, SDF2L1, SELENOM, SLC1A3, SLC25A3, SLC66A2, SMAP2, SURF4, TMEM120A, TPT1, UQCRFS1, ZNF443, ZNF593

Column: 12864_2024_11031_MOESM1_ESM.docx-3-Supplemental_Table_2_List_of_genes_used_for_the_STRING_database_query_for_macrophage_specific_genes_associated_with_disease_severity_in_COPD_1
Genes (36): ATF5, ATP6V0E1, CDA, CEACAM4, CLEC4D, EEF1B2, EEF2, EMILIN1, FBXL20, GLUL, HNRNPA1, HS6ST1, IFITM3, MRPL36, PPM1K, PRDM6, PSTPIP2, PTGDS, QPCT, RACK1, RPL13, RPL18, RPL18A, RPL27A, RPL36, RPS13, RPS5, S100A9, SELENOS, SLC35B1, TEX30, TMEM147, TMEM176A, TMIGD3, TNFSF8, UBA52
